Paper: PMC7508302
Gene lists read by software from the paper's tables and supplementary files (Rummagene). Names were converted to human gene symbols, whatever the organism studied; row order is not kept.

Column: fcimb-10-00437.nxml--Symbol
Caption: and Oligo (dT)12−18 Primer (Thermo Fisher Scientific) according to the manufacturer's instructions. Gene-specific primers (**Table 1**)  Primer sets for qPCR validation of representative differentially expressed genesC1RISG15PSMB8SGK1IRF1GBP5RSAD2CFBGBP1CXCL10CCL22CCl24SDHAGAPDH
Genes (13): C1R, CCL22, CFB, CXCL10, GAPDH, GBP1, GBP5, IRF1, ISG15, PSMB8, RSAD2, SDHA, SGK1

Column: Table_1.XLS-S1A-Symbol
Caption: condition, of which 887 were differentially expressed in a condition-specific manner (Figure 2A and **Supplementary Table 1**)  Click here for additional data file
Genes (1220): ABAT, ABHD16B, ABI3, ACACA, ACBD7, ACIN1, ACLY, ACSL1, ACTG2, ACTN3, ACTN4, ACTR1B, ACVR1B, ADA2, ADAM15, ADAM8, ADAMTS10, ADAMTS12, ADAMTS7, ADAMTS8, ADAMTSL4, ADCY6, ADCY7, ADD2, ADGRE5, ADGRF5, ADORA2A, ADORA2B, ADTRP, AFDN, AFF3, AFG2A, AFMID, AGAP3, AHI1, AIF1, AIF1L, AKAP1, AKAP5, AKAP7, ALDH1A2, ALDH1A3, ALDOA, ALOX5, AMD1, AMN1, ANAPC1, ANGPT4, ANGPTL4, ANKRD33B, ANKRD35, ANKRD63, ANXA2, ANXA3, AOAH, AOPEP, AP1B1, APH1B, APOBEC3H, APOL3, APOLD1, APOO, APRT, AQP9, ARAP3, ARG2, ARHGAP15, ARHGAP17, ARHGAP31, ARHGEF10, ARHGEF10L, ARHGEF11, ARHGEF9, ARID5A, ARL13B, ARL14, ARMCX4, ARMH4, ARRB1, ART3, ART4, ASAP2, ASL, ASNS, ASRGL1, ATAD2, ATAD5, ATAT1, ATF1, ATF3, ATG4D, ATG7, ATP12A, ATP1A1, ATP1B1, ATP2B4, ATP6AP1, ATP6V0E2, ATP8B4, ATR, ATXN10, AVEN, AVPI1, B2M, B3GNT7, B4GALT5, BAIAP2, BAMBI, BARD1, BASP1, BATF2, BATF3, BBS9, BCAT1, BCL2A1, BCL2L14, BCL2L2, BCL6, BCLAF1, BCR, BDH1, BHLHE40, BIN1, BIRC3, BMP1, BOK, BRCA1, BRCA2, BRI3BP, BRINP1, BRIP1, BST1, BTG2, BYSL, C17orf58, C1QB, C1QC, C1QL1, C1QTNF1, C1R, C1RL, C2, C3, C3AR1, C5AR2, CACNA1E, CADM1, CALD1, CALHM6, CAMK2G, CAPG, CAPZB, CARD11, CARD9, CARHSP1, CASK, CASP3, CASP7, CAV2, CAVIN3, CBARP, CBLB, CBX2, CCDC187, CCL17, CCL19, CCL22, CCL24, CCL26, CCL4, CCL5, CCN2, CCND1, CCND2, CCNE1, CCNE2, CCNH, CCR7, CCT6A, CD109, CD14, CD180, CD1A, CD1B, CD1D, CD1E, CD200, CD274, CD276, CD38, CD40, CD72, CD74, CD81, CD83, CD9, CD99, CDC42BPG, CDC42SE2, CDC7, CDCA7, CDH1, CDH24, CDH26, CDON, CDR2L, CDS1, CEP63, CEP78, CERT1, CFAP69, CFB, CFL2, CFLAR, CGREF1, CHAC1, CHAF1B, CHD1, CHDH, CHST15, CHST3, CHST7, CIDEB, CIITA, CISD3, CISH, CITED4, CLBA1, CLDN1, CLEC10A, CLEC4G, CLEC7A, CLIC2, CLIP4, CMKLR2, CMPK2, CNKSR2, CNN1, CNN3, COBLL1, COIL, COL11A1, COL4A1, COL7A1, COX7A1, CPPED1, CRELD2, CRTC3, CRYBB1, CSF1, CSRP2, CTDSPL, CTH, CTNNA1, CTPS1, CTSB, CTSK, CTTN, CTTNBP2, CTXN3, CX3CL1, CXCL10, CXCL11, CXCL13, CXCL9, CXCR1, CXCR2, CYP27A1, CYP27B1, CYP2B6, CYP2S1, CYP3A4, CYP3A5, CYP4V2, CYSLTR1, CYSLTR2, CYSTM1, CYTH1, CYTIP, DAAM1, DAB2, DACT1, DCLK3, DCTD, DDAH1, DDHD1, DDIT4, DDX39A, DENND2D, DENND3, DGKA, DGKZ, DHFR, DHRS7, DHRS9, DIXDC1, DLG3, DLK2, DLL1, DMTF1, DMXL1, DNAI2, DOT1L, DPF1, DPP4, DSCC1, DST, DTNBP1, DTX4, DUOX1, DUSP1, DUSP16, DUSP2, DUSP4, DYRK1B, DZIP1, E2F5, EBF4, EBI3, EBPL, ECE1, EED, EEFSEC, EFNB1, EGR1, EGR4, EHD1, EIF4G1, ELOVL5, EML2, EMP1, EMSY, ENAH, ENC1, ENO3, ENO4, ENPP1, ENTREP1, EOGT, EPHB3, EPHX2, EPOP, EPSTI1, ERAP1, ERC1, ERO1A, ESYT1, ETNPPL, ETV1, ETV3, ETV3L, ETV6, EZH2, F11, F11R, F5, FABP3, FABP4, FADS1, FADS2, FADS3, FAIM2, FAM107B, FAM117B, FAM13A, FAM149A, FAM184A, FAM20C, FAM222B, FAM43A, FAM78A, FASN, FAXC, FCGR2A, FCGRT, FER1L5, FERMT2, FGD2, FGD6, FGFR3, FILIP1L, FIS1, FLNB, FN1, FOS, FOSB, FOSL2, FOXA1, FOXE1, FOXF1, FOXO1, FOXRED2, FOXS1, FSCN1, FSTL1, FSTL3, FURIN, FXYD5, FXYD7, FYN, GABBR2, GARIN1A, GAS7, GATM, GBP2, GBP4, GBP5, GCA, GCH1, GCN1, GFOD1, GFPT2, GFRA2, GGT5, GINS1, GJA1, GJA5, GK, GK5, GLB1L, GLDN, GLI3, GLP1R, GM2A, GMPR, GNB5, GNG11, GNGT2, GNL3, GNPNAT1, GNPTAB, GPAA1, GPAM, GPC1, GPHN, GPR132, GPR137B, GPR155, GPR161, GPR183, GPR34, GPR84, GPR87, GPX3, GPX4, GRAMD1C, GREB1L, GRK5, GSAP, GTF3C1, GYG2, HBEGF, HCN2, HCN4, HCRTR1, HDAC2, HDAC5, HDAC7, HEG1, HELLS, HELZ, HERC6, HEY2, HIGD1A, HIVEP1, HK3, HKDC1, HMG20B, HMGA1, HMOX1, HNMT, HOGA1, HPS4, HSD17B10, HSD17B7, HSD3B7, HSH2D, HSPA9, HSPG2, HYCC1, IARS1, IFI44L, IFIH1, IFIT1, IFIT2, IFIT3, IFITM3, IFNLR1, IGF1, IGF1R, IGF2BP1, IGFBP2, IGSF3, IL16, IL17RC, IL1RN, IL27, IL27RA, IL2RB, IL34, IL6, IL9, ING1, INHBA, INPP5B, INSR, IPMK, IRAG2, IRF1, IRF2, IRF4, IRF8, IRS1, ISG15, ISG20, ITGA2B, ITGA5, ITGA6, ITGAD, ITGB3, ITPKB, ITPRIP, IVNS1ABP, JADE1, JADE2, JAML, JARID2, JPH1, JUP, KANK1, KBTBD7, KCND2, KCNE4, KCNG3, KCNK1, KCNN4, KCNT1, KCTD17, KIAA1549, KIF21B, KIF26B, KIF3C, KIF5C, KIF7, KIRREL1, KLF2, KLF4, KLF7, KLHL3, KLHL7, KMT2D, KRTAP9-1, LAMA5, LAMB1, LAMP3, LBH, LDHA, LDLRAD3, LGALS1, LGALS3, LGALS8, LHFPL2, LIMA1, LIMS2, LIPA, LMNA, LMO2, LPAR1, LPAR6, LPCAT1, LPCAT4, LPL, LRATD2, LRFN1, LRP12, LRP4, LRRC32, LRRC49, LRRC66, LRRC71, LRRC8B, LTB4R, LTBP2, LTF, LVRN, LY75, LY86, MACROH2A2, MAD2L2, MAGI1, MAMLD1, MAN1A1, MAOA, MAP2, MAP3K14, MAP3K20, MAP4K1, MAP4K4, MAPK11, MAPK12, MARCHF9, MARCKSL1, MATK, MB21D2, MBOAT2, MBP, MCCC1, MCM10, MCM2, MCM4, MCM9, MCOLN2, MCOLN3, MDM2, MED24, MEF2D, MEFV, MEST, MFSD12, MIB2, MICAL2, MICALL2, MICU1, MID1IP1, MID2, MINK1, MKX, MLXIPL, MMP12, MMP19, MMP25, MMP9, MMS22L, MNS1, MOCOS, MORN4, MOV10, MR1, MRAS, MREG, MRPL15, MSC, MSR1, MTA3, MTHFD1, MTHFD1L, MTHFD2, MTHFR, MTMR4, MTR, MX1, MX2, MYB, MYBPC2, MYH14, MYH7, MYL9, MYO1B, MYO1E, MYO5C, N4BP2L1, NAAA, NAIP, NASP, NCAPH2, NCF1, NCKAP1, NCOA7, NCR3LG1, NDE1, NEB, NECTIN1, NFE2, NFIB, NFKB2, NFYC, NHP2, NHS, NHSL3, NIBAN2, NIN, NKRF, NLRC5, NMI, NOD2, NOP56, NOP58, NOS1AP, NPC1, NPM3, NR1H4, NR4A1, NR4A3, NRG1, NRIP3, NT5C2, NUB1, NUDT17, NUDT9, NUMBL, NXN, NXPH3, OAS2, OAT, ODAD2, ODAD3, ODC1, OGT, ONECUT2, ORC5, OSM, OTUD7B, P2RY10, P2RY12, P2RY8, PABPC4, PADI2, PAFAH2, PAICS, PAK6, PALM2AKAP2, PANK2, PAQR5, PARM1, PARVG, PBX4, PC, PCBD1, PCBP2, PCDHGC3, PCK2, PCP4L1, PDCD4, PDE1B, PDE3B, PDE4DIP, PDE7A, PDE9A, PDGFA, PDGFD, PDGFRL, PDIK1L, PDLIM4, PDS5B, PDZRN3, PECAM1, PEG10, PER2, PGA5, PHLPP1, PHOSPHO1, PID1, PIGU, PIK3CG, PIK3IP1, PIK3R1, PIK3R6, PIM2, PIP5K1C, PKIA, PKIG, PLA2G15, PLA2G4E, PLA2G5, PLAC8, PLAU, PLAUR, PLBD1, PLCB1, PLCD1, PLCD4, PLEC, PLEKHA6, PLK3, PLP2, PLRG1, PLTP, PLXNA3, PMAIP1, PMP22, POGK, POLD2, POLE2, POLR1F, POU2F2, POU6F1, PPA1, PPAN, PPAT, PPEF1, PPM1E, PPP1R15A, PPP1R16B, PPP1R3B, PPP1R3C, PPP1R3E, PPP1R9A, PRCP, PRIM1, PRKACB, PRKCH, PRMT5, PROC, PROKR2, PRPS2, PRR5L, PRUNE2, PSAT1, PSIP1, PSMB10, PSMB8, PSMB9, PSME1, PSME2, PSTPIP2, PTCH2, PTGS1, PTK2B, PTP4A3, PTPMT1, PTPN1, PTPN2, PTPN21, PTPRO, PTX3, PUM3, PUS7, PVR, PYGO1, QPCT, QSOX1, RAB11FIP1, RAB15, RAB3IL1, RAB3IP, RAB7B, RABGAP1L, RACGAP1, RAD51, RADIL, RAI14, RALA, RALGAPA2, RAMP1, RANBP1, RANBP17, RAP1GAP, RAPGEF1, RARG, RARRES2, RASAL2, RASGEF1A, RASL10B, RASL11A, RASL11B, RASSF1, RASSF2, RBSN, RCN3, RCOR2, REL, RELB, RELT, RERE, RESF1, RETN, RFLNB, RGCC, RGS1, RHBDL1, RHBDL3, RHBG, RHEX, RHOBTB1, RHOBTB3, RHOC, RHOF, RHOV, RIGI, RIPOR2, RMI1, RNASET2, RND1, RNF144B, RNF19A, ROR2, RPL22L1, RPL35, RPL36, RPP25, RPS24, RPS29, RRM2, RRS1, RSAD2, RSL1D1, RTN2, RTP4, RUFY4, RUNX3, RUSC2, RWDD3, RXRA, S100A10, S1PR5, SACM1L, SAMD10, SAMD4A, SAMD9, SCAI, SCARA3, SCIN, SCLY, SCN3A, SDC2, SDC4, SDS, SDSL, SEC23A, SEC24C, SECISBP2, SELENBP1, SEMA3F, SEMA4D, SEMA6A, SEMA7A, SEPHS1, SEPTIN11, SEPTIN8, SERTAD4, SESN1, SESN2, SETD1A, SEZ6L2, SFI1, SFT2D2, SFXN1, SFXN3, SGK1, SGMS2, SGTB, SH3BGRL2, SH3BP1, SH3BP4, SHB, SHC1, SHISA4, SHMT2, SIGLEC1, SIGLEC15, SIGMAR1, SINHCAF, SIPA1L2, SIRAL2, SLA2, SLAIN1, SLAMF1, SLAMF6, SLAMF7, SLC11A2, SLC12A2, SLC13A3, SLC16A1, SLC16A5, SLC16A6, SLC1A4, SLC1A5, SLC20A1, SLC22A23, SLC22A3, SLC25A22, SLC25A33, SLC25A40, SLC25A53, SLC2A1, SLC2A6, SLC2A8, SLC2A9, SLC31A2, SLC37A2, SLC38A1, SLC39A3, SLC39A8, SLC3A2, SLC41A2, SLC48A1, SLC4A11, SLC4A4, SLC4A7, SLC4A8, SLC6A4, SLC6A6, SLC6A9, SLC7A1, SLC7A11, SLC7A5, SLC9A9, SLC9B2, SLCO5A1, SMARCA2, SMARCC1, SMCO3, SMPD3, SMPDL3A, SNAP25, SNX25, SNX31, SOAT1, SOCS1, SOCS2, SOCS3, SORL1, SORT1, SOX4, SP110, SPATS1, SPHK1, SPHK2, SPIDR, SPN, SPOCK2, SRL, SRM, SRPX, SRSF10, SSC4D, SSX2IP, ST3GAL1, ST6GALNAC6, ST8SIA5, STAMBPL1, STARD10, STC2, STK17A, STK3, STK38L, STK39, STON2, STRBP, STX4, STXBP5, SUB1, SUCNR1, SULF2, SUSD3, SVIL, SYNE2, SYNJ1, SYNJ2, SYNPO, SYT11, SYTL2, TAB3, TAF4B, TAMALIN, TAP1, TAP2, TARS1, TASP1, TBC1D1, TBC1D4, TBC1D8, TBCD, TBL1XR1, TBX15, TBXA2R, TCAF2, TCAIM, TCF4, TEAD1, TENM3, TES, TEX35, TFAP4, TFCP2, TFDP1, TGFB2, TGFBR1, TGIF2, TGM2, TH, TIMP3, TINAGL1, TJP1, TJP2, TK1, TLN2, TLR10, TLR3, TM4SF1, TM4SF5, TM6SF2, TMC2, TMCC1, TMCC3, TMED8, TMEM100, TMEM144, TMEM158, TMEM201, TMEM243, TMEM254, TMEM255A, TMEM54, TMEM63A, TMEM63B, TMPO, TMTC1, TMTC4, TNF, TNFAIP3, TNFRSF10D, TNFRSF12A, TNFRSF8, TNFRSF9, TNFSF10, TNFSF13B, TNFSF9, TNPO3, TNR, TNS1, TP53I11, TP53INP2, TPM1, TRAF1, TRAF4, TRANK1, TRAPPC3, TREML1, TRERF1, TRIB3, TRIM14, TRIM38, TRIM8, TRIO, TRPS1, TRPV1, TRPV2, TRUB1, TSKU, TSPAN12, TSPAN13, TSPAN33, TSPAN7, TSPYL5, TTC9, TTYH2, TTYH3, TUBA1C, TUBA4A, TUBB, TWIST1, TXN, TYROBP, UBA7, UBAC2, UCHL1, UCK2, UCP2, UGDH, UNC13B, UPB1, UPP1, UROC1, USF3, USP1, USP18, VAT1, VCL, VDR, VEGFA, VEGFC, VIM, VLDLR, VPS37D, VRK1, VWA1, VWA5A, VWCE, VWF, WDHD1, WDR35, WDR5B, WDR76, WFS1, WNK2, WNK3, WNT8A, WWC1, WWTR1, XG, XPNPEP2, XPOT, XYLT1, YBX3, YDJC, YES1, ZBP1, ZBTB1, ZBTB10, ZBTB25, ZC3H12D, ZCCHC24, ZCWPW1, ZDHHC13, ZDHHC14, ZDHHC18, ZFP36, ZMYND15, ZNF214, ZNF268, ZNF385A, ZNF503, ZNF507, ZNF516, ZNF582, ZNF608, ZNF831, ZSWIM6, ZXDC
